Paper: PMC3900089
Gene lists read by software from the paper's tables and supplementary files (Rummagene). Names were converted to human gene symbols, whatever the organism studied; row order is not kept.

Column: biochem_med-23-1-46-6.nxml--Cytokine
Caption: on their opposite effects, and synergy or antagonism with other cytokines are summarized in **Table 1**  Osteoclastogenic cytokinesIL-1TNF-αIL-6IL-8IL-11IL-15IL-17IL-32
Genes (5): IL6, IL15, IL17A, IL11, IL1B
